Source: Rummagene, which extracts columns of genes from supplementary tables. Genes are given as human symbols even where the study used another organism, and not in the table's order.

Genes (19): OR2B6 NHSL2 IFNB1 SP8 OR2B2 DHRS2 GBP5 SCN3A SERPINA10 CCL5 MT1H FAP IFNL2 DUSP15 TNFSF14 RTL9 ALOXE3 CH25H SLC1A3
Column: mmc8.xls-up-regulated_circRNAs-target
Caption: Supplementary Table 7Prediction results of circRNA-miRNA and miRNA-gene interplay paris

Genes (20): VSIG1 RNASEH2A SNRNP25 LIPT2 MARVELD1 CRISP3 KCNE3 AKR1B10 CKLF LYZ ANXA13 RGS19 CLDN2 TFF2 GJB1 KBTBD11 FBP1 UNG TST IL20RA
Column: mmc8.xls-down-regulated_circRNAs-target; mmc3.xls-Top_20_down-regulated_genes-gene_id
Caption: Supplementary Table 7Prediction results of circRNA-miRNA and miRNA-gene interplay paris

Genes (20): IFNL2 DUSP15 SERPINA10 OR2B6 MT1H SCN3A H1-6 CCL5 GBP5 DHRS2 CH25H FAP ALOXE3 IFNB1 SP8 RTL9 TNFSF14 NHSL2 SLC1A3 OR2B2
Column: mmc3.xls-Top_20_up-regulated_genes-gene_id
Caption: Supplementary Table 2Top 20 significantly up-regulated and top 20 down-regulated genes during SARS-CoV-2 infection

Genes (34): SLK GSTM1 SYNE2 RARS1 ZNF800 RAPGEF5 BRWD1 TNFRSF21 NEDD4L VRK1 XPO1 NCOA3 AFF4 HLA-C SDCCAG8 UBN2 CRKL IFIH1 MTUS1 BPTF EPB41L2 APOBEC3B FNDC3B ZNF562 RAB11FIP1 CPSF6 CYP24A1 MIB1 ZZZ3 ANKRD12 SLC44A4 SIRT5 PCLO NUFIP2
Column: mmc5.xls-Sheet1-gene
Caption: Supplementary Table 4Differentially expressed circRNAs between SARS-CoV-2-infected and mock-infected groups across four time points

Genes (15): AFF4 ZNF800 UBN2 RAPGEF5 NCOA3 ZZZ3 SLK SDCCAG8 CPSF6 GSTM4 NUFIP2 MIB1 XPO1 SIRT5 CRKL
Column: mmc5.xls-Sheet1-genesymbol_circBase
Caption: Supplementary Table 4Differentially expressed circRNAs between SARS-CoV-2-infected and mock-infected groups across four time points

Genes (15): BRWD1 TNFRSF21 CYP24A1 FNDC3B RAB11FIP1 VRK1 MTUS1 RARS1 NEDD4L BPTF SYNE2 RAPGEF5 PCLO ANKRD12 CPSF6
Column: mmc5.xls-Sheet1-Conservation
Caption: Supplementary Table 4Differentially expressed circRNAs between SARS-CoV-2-infected and mock-infected groups across four time points

Paper: PMC8123525
